Gene lists read by software from the paper's tables and supplementary files (Rummagene). Names were converted to human gene symbols, whatever the organism studied; row order is not kept.

Genes (970): KLHL24, SPATA2, HIP1, NEUROG2, TVP23B, GRIA1, SMNDC1, VWA2, ZNF429, PAGR1, MAP2, FYCO1, STK24, PRR5, HMGN1, SLITRK6, PRKCA, GRAMD2B, SPOPL, STRBP, ZNF385B, ZCCHC12, TECPR2, PRKAB2, STS, SPAG5, HID1, TCOF1, C5orf22, PGRMC1, SCIN, IGFBP2, TMEM245, NES, BTG2, PDE9A, LARP4, SYNGR3, WIPF3, AGO2, SLC8A1, PHTF2, ARL6IP1, UHRF1, KPNA4, LHPP, CCL28, AGO1, ADM2, CCNB2, RPN1, ARFGAP3, MICU1, NMU, TYMS, VANGL2, KPNA2, ANAPC13, UGCG, SCP2, MIER3, TENM4, SYT6, ENOSF1, DDX11, CUL5, NACAD, GSTK1, RACGAP1, GAD2, SEZ6, LIPA, WBP4, CYFIP2, DOCK11, CD9, ARK2N, EID1, KCNIP2, CASK, DESI2, CD24, RGL1, KNSTRN, JAKMIP3, CDKN2D, ZDHHC24, MYO1D, EIF4EBP1, CASTOR2, SLC35A3, PACS1, SDC4, OSBP2, ZNF184, PEA15, SUCO, ZNF740, CAMK2N2, HMG20A, GPD2, CD276, VAC14, SLC25A15, TXNRD3, ENOPH1, ZIC5, CHST11, GSN, CENPW, ARHGDIG, TLK1, SNAPC2, PHLDA1, TSSK6, TMEM121B, PDP2, CA5B, SLCO3A1, DSTYK, CKS2, ARHGAP28, LTAP1, ZNF703, TSHZ1, STT3B, SEC61G, ADAM11, TEF, TAF13, SYPL1, AVL9, NIPSNAP3A, POU3F2, EPHA4, TSNAX, SH3GL2, FOXK1, GSPT2, PLA2G3, MAP3K1, NXT2, GCNT2, HMGB3, DST, NHLRC3, RCCD1, RFX5, VAMP3, NEFL, FRAS1, ANXA4, MOCS2, CAMK4, MYCBP, KCNC4, YBX1, USP44, WDTC1, LDLRAD4, NMRK1, MZT1, POLA2, SGSM1, GLUD1, KCNK2, LAMP2, ULBP2, LDLRAP1, ADRA2C, SF3B2, PPP2R5E, YPEL1, IGF2R, CARNMT1, HS3ST6, KCNG3, RAB3A, TTC13, TMEM129, AP1S2, SYT7, RAP1GAP2, ZKSCAN2, DYSF, PARVA, RBM19, NEIL3, RC3H2, KCTD10, ASPH, TMEM123, GPR160, ZNF568, CORO1A, SHANK2, PXDN, VEGFB, ZNF721, CENPK, RNF157, MEST, CDH1, MEF2A, RYBP, PGBD4, TSPAN11, GRM8, KIFC3, HECTD2, ABCC5, ARHGEF17, IQANK1, RAI2, FOXN4, MARVELD1, MFAP1, EPS8, GPR158, NPTX2, RGS7, NECAB3, CASZ1, BRCC3, CDC42EP3, NYAP1, OSBPL11, GK5, TFDP1, STYXL1, SCN3A, APC, SNAP23, BUB3, DDX25, SCG5, GLRX2, AKR1C3, TM2D1, PRADC1, TSPAN1, KLF5, DNAJC4, OSTC, RNF144A, ATP9A, GLCE, DACH1, CARD19, HMMR, RAB3C, FNBP1L, GNB3, CDKN1C, FUCA2, ZNF324B, LYPD6, TSPO, CPOX, ITPRIPL2, SMAD6, CHST1, CCNI, GTF3C2, ATP6AP2, PACSIN2, NKX2-1, ATOSB, PIK3IP1, NUMB, GPR137B, RNF4, CDK2AP2, ZNF84, COTL1, CA11, FAM167A, TPX2, ADAMTSL1, TTBK1, EXOC2, P3H3, ASB13, BOD1, UBP1, PHLDB1, PPFIA2, FAM110A, SGO2, CMTM7, ERGIC2, RPL23, RCN2, MORF4L1, HIGD1A, ABCG1, NDC80, SAMD4B, ATP23, NEMP2, ACBD7, SLC71A2, TLCD5, GFOD2, CMIP, HAT1, PARD3, SNCG, ATG14, SLC25A19, NFIA, ZNF286A, ABHD4, ENTPD7, RBBP8, SMG9, TCF12, RUSC2, SPARC, CENPM, NCAPH, SERPINF1, MAP3K2, AKAP11, ARHGAP18, GNAZ, VPS33A, TULP4, MBNL3, MTFP1, RAPGEF4, MPP1, ZNF516, PGM1, MAP3K9, CNBP, APPL2, FGFR1, PRMT8, CEP70, SCHIP1, ABAT, KCND1, BARX1, ZBTB10, SATB1, PLCB3, SLC35A2, RWDD3, NCAM1, UCK1, DEK, REEP4, RDH10, IL6ST, AKT1S1, HMGB2, KLHL36, KLHL2, TPP1, MAL2, DTX1, MYBL1, DKK3, NTAQ1, LEMD1, MFNG, CDKN3, GLOD4, SPATC1L, BTBD7, ZDHHC20, UBE2C, MMD, PAK6, KCNH5, KLF12, PRR11, ATG16L1, VBP1, CHML, ROR1, CDK18, DENND6A, USP35, LRRN1, OIP5, DSEL, LBH, DOLPP1, CLMP, FAABTP, EEF2K, STMN3, FRMD3, PHLPP2, EXO1, NETO2, PITPNC1, MMP11, CASP7, CCM2, NR2F6, STAT6, AACS, TRIM56, DCPH1, IGFBPL1, RASA2, SAMD15, TMED8, PCIF1, CCNJL, SLC29A1, PALLD, BICD1, LHX2, HRH3, NOL4L, CENPH, GABRA5, MIS18A, UFM1, TMEM14A, TUG1, GLI2, NHLRC1, LSM7, SPRY2, MAGED2, CBX3, RFC5, PLAAT3, SLC6A8, FNIP2, C2CD2L, ASAP1, ELP1, FNDC10, LHX9, CTSD, HIC2, ABTB2, PALM2AKAP2, SMARCA1, UBE2S, KCNK12, ZNF468, C17orf67, QSOX2, SRP9, STXBP4, ZNF841, IER3IP1, GAA, PCGF5, EFTUD2, ZNF678, COL2A1, WWC3, BDKRB1, GNRH1, CRACD, TOX2, LRP5, SLC12A7, KLHDC8B, PAK4, TNFRSF11A, DCXR, LBR, PIDD1, PIK3CB, HSPB1, PLPPR2, APLP1, CKAP4, GSTO1, CENPU, OXSR1, PCSK1N, ROM1, BTBD8, USP30, SSH1, NGRN, CSGALNACT2, HDDC2, ZNF467, TRPT1, PRDX4, CCDC191, CLIP4, PDCD5, NUSAP1, PYCR3, RABGAP1L, SMC4, FGFBP3, CDCA3, CACUL1, CASP4, NAGPA, GPR3, SPP1, VAMP2, RIT1, MED21, CPLANE1, ZDHHC6, LMAN1, JPT1, MTFR1, PWP2, MAP1B, CEP126, MSRB1, DOCK10, CSTF2, PITPNB, HERPUD1, UXS1, CCNB1, FZD9, PSKH1, SOBP, RAB3B, PPP2CA, NEK6, CHMP4C, NEURL4, KLHDC8A, FNDC3A, HCN4, SLC44A2, RBFOX2, PLXNA2, TFDP2, ERRFI1, OXR1, TMEM74, CAMKMT, BMF, TCEAL8, HLTF, MGAT5, RIPPLY3, MAP2K6, ZNF738, P4HA1, KLF10, CIT, KIF5B, EPB41L4B, CA14, RHEBL1, SHISA4, SLC38A7, ATP1B1, CD2AP, POC1A, INSIG1, CHD3, STK38, SAXO5, INSM2, SET, SMYD3, DNASE2, CLVS2, TMEM38B, ZNF354A, ZNF227, STRN, MTF1, MRPL34, MIER2, PON2, GRHL2, SLC38A2, ZNF805, SLC25A10, TMEM14C, NWD2, RTKN2, ST6GALNAC6, KIF20A, KIF15, SMIM24, PYGL, SLC25A11, CEP19, SALL1, DLX6, PHF11, CACFD1, C1orf226, ZNF518B, BARD1, GTSE1, KIAA0040, SGO1, SERP1, DACT2, RHOQ, KIF18B, ISLR2, DICER1, GAS6, MCF2L, JADE2, SAPCD2, SPCS3, ME1, CXCR4, BCL9, NDUFS2, PSRC1, PALM3, SMARCE1, TULP3, TMEM150C, SPPL2B, BOC, ZNF845, SERINC3, DPYSL3, KPNA6, APLP2, TBC1D13, LRR1, RAB21, PLD3, ZNF708, ZFHX4, CDC50B, TMX1, GOLGA3, GMFB, MAPK4, PRKD1, DNER, TCAIM, HJURP, WBP1, FAM111B, JMY, KIFAP3, PDZRN3, BAHCC1, ZBTB5, ICE1, GPR162, BDH2, RBMS1, DUS1L, OSGIN2, GRIK2, CLIC4, ABHD17C, ACYP2, ELOVL7, CLIP3, GALNT18, ANLN, TTK, MAPK8IP1, IBTK, ACSL3, LMO4, PRELID3A, LITAF, ADCY1, SPNS1, SNRNP25, ABL2, LMO2, STK32C, PLD5, GANC, POU6F2, ISCA1, BKGD, PIM3, CHDH, NUCKS1, ERO1A, PRPS1, RRAGD, ENTPD4, ADCYAP1, PPP1R2, G2E3, GFPT1, MSX1, ERAL1, ZXDB, RIOK3, GPATCH11, LSM12, THY1, CAPZA1, AMOTL1, PPT1, CNOT11, ZNF761, RDX, PIGS, NFIX, GALNT2, BACE2, LYPD1, UTS2R, FZD1, SLC16A9, TEDC1, PPP1R11, TRUB1, ATF4, NOS1AP, RAB31, SHISAL1, PCYT2, CIAO2B, FUT4, SH3BP4, EIF1AX, CCP110, NIPSNAP2, AUTS2, CHRM4, RAB40C, RHOC, CTNNA2, USP37, TRPC1, VAT1L, ARL5A, GDF15, DEPDC1B, DHX57, YWHAZ, PTPRO, RAB5A, SOCS6, YPEL3, CRISPLD2, PDE5A, PCSK2, HADHB, USP9Y, RHOBTB3, TCF4, SNRPE, AGPAT2, CAB39L, JUND, CEBPG, PLK4, ARMCX2, SYNM, RGL3, ARL10, THRA, PLBD2, LPL, SAR1A, CDC25B, DNMT3B, LMAN2, BSDC1, NR1H2, OPRD1, NLGN1, TLE2, ZNF107, COMMD9, CLDN11, PPIL3, HTR3A, CIMAP3, VPS26C, TRAM1, RGMB, CKS1B, RAB6A, TMEM127, POFUT1, TRAF5, WNK3, KIF14, MTX3, FZD3, RPRD1A, BHLHE40, BAIAP2, KLHL41, ANKRD36, SMTN, SLC16A1, CTBP2, GAN, NHSL3, SNAP91, RBPJ, SST, RASD1, ITGA9, NTM, ZNF525, STK3, FAIM2, AOPEP, CHUK, SYBU, RHBDL3, CSAG1, PODXL, LDHB, SEC23A, UBE2O, CNOT12, SECISBP2, TXNRD1, WDR25, SOX6, USP46, SOX11, TIMP2, TPRN, VAV2, LAMB1, ZSCAN20, RHOU, SLC25A29, KPNA5, COQ8B, FABP5, RASA3, POLR3K, GPX7, SLC17A8, MINK1, SLC35B4, CCDC167, RNF168, UBXN2B, GEMIN2, VASH2, SHISA8, ZNF317, SLITRK5, KIF18A, UNC13B, PIMREG, KIFC1, MRGBP, DCLK1, BORCS7, PCDHA11, EBPL, CISD2, CPPED1, IQGAP1, THBS3, ERFE, C3orf80, CKAP2L, PKP2, CBX2, CDKN2B, PLA2G15, GPC6, B3GALNT1, MOV10, CENPI, EVI5L, OTP, PLEKHG6, DBI, CES2, DLX5, SNX8, ING3, MESD, IQGAP3, NFATC2, TTC3, DENND1B, CMPK1, PSAT1, FRRS1, EPAS1, CKMT1A, TK1, PRDM8, ZNF160, CKAP2, PTGR3, CDK2, TAF4, SYNGAP1, NOVA2, POC1B, EXOC6, KLF2, ZNF382, DYNC2H1, PID1, RHOBTB1, LMLN, PPP1R14C, COX5A, SLC25A24, BCL6, IFI6, MPP2, PTGFRN, POM121C, CENPE, MB21D2, PXDC1, SACK1D, R3HDM1, GADD45A, NALCN, NEMP1, PLOD2, AP1S1, ELF3, TMEM158, ITSN2, EPS8L2, CRELD2, WSCD1, CYB561D1, FN1, TMEM63C, CNKSR3, MCOLN3, XYLT1, PPP1CC, TMEFF1, DCX, NINJ1, ZNF268, LDHA, PIP4K2A, CDCA7L, ZNF862, ZMAT4, HSD17B11, ANK1, SEC62, KIF2C, MT1H, SMPDL3B, STK32A, REXO1, NRIP1, FKBP2, ZNF25, ZNF853, NEFH, TIMCC, MYCBP2, PCSK9, RTN1, LGALS3, TMX3
Column: mmc6.xlsx-DEG_3TF_KD_unique-GeneSymbol
Caption: See also **Table S5**  Table S5. RNA-seq from NCI-H2107 cells with control siNT, siASCL1 or combined siASCL1; siNKX2-1; siPROX1 (3TF), related to Figure 4E

Genes (805): ECHDC2, SEC11C, FAM32A, MAP6D1, RASSF6, STK38L, ROCK1, ZDHHC18, RBM47, SREK1IP1, GCNT1, TMEM184A, FIGNL1, KDM1B, ZDHHC7, MAN2B1, RIDA, ARF5, PEX26, PGF, NUDCD3, PRR15L, TMEM151B, ITGB8, MTSS2, EXOSC6, STX4, CNTNAP1, KDM2B, TYRO3, GCH1, FAR1, CACNA1G, ACSL1, PNPLA8, IFT27, RNF135, MYCL, KIF26A, MOXD1, SERTAD4, ZNF730, SUSD2, C2CD4C, SGK1, NUDT19, REPS2, BCL7A, RAB26, NPTN, SLC25A30, SP6, KIAA1143, TMEM64, POLR2D, KATNAL1, FAM20B, OTUB2, PANX2, ONECUT2, FKBP14, GDAP1, KRT83, CEL, ERO1B, ASAP2, ZNF521, HEPACAM2, KCNN4, SLC16A13, CDCA8, B3GAT3, ACSF3, ELN, REM2, OSBPL5, ACER2, NRP1, MMP24, CADM1, ZNF585B, SLC12A2, GPRC5C, CLIC2, EPHX1, PRKCSH, IFI27L2, TMTC1, C1QL1, IER5L, SYNE3, ZSWIM9, CACNA1A, SNCAIP, KIF21B, SYT4, CBLB, H2BC5, FCGRT, ARL14EP, PERP, PAQR3, FAM3B, DCUN1D4, TOP2A, MFSD2A, SEZ6L2, TBC1D10B, OGFR, PTPN1, ESPN, OSBPL10, BTBD10, CERCAM, BAALC, SETD7, TSC22D4, LAMA5, SLC7A1, NQO1, UBE2J1, ZFAT, EXOSC1, INSM1, RUMY2, SCGN, ZNF423, FAM43A, CNN3, SLC30A1, WNT11, ADGRB2, MTMR12, ERLIN1, CCDC88B, HBA1, TNFRSF18, SHD, STX6, DBF4, SRPK3, ASF1B, HSBP1L1, RASL11B, CLU, ATP2C2, CPE, MINPP1, BMP8A, SEMA3A, ARHGAP21, PCDH8, JMJD1C, NEDD4L, DENND2A, ZNF473, MAMDC2, STARD3NL, B4GALT1, GFI1, NEB, WNT9A, RBBP9, NOTCH1, RPS6KA4, ATPSCKMT, TMEM164, NPW, LRRC8A, RANBP10, RFTN1, ZCCHC3, SOCS3, KCNMB4, GREM1, CHL1, EXT1, NUAK1, CDC20, RGS16, DCT, DOCK5, ERI1, CABP7, MRPL32, SLC38A3, CDH22, DEGS2, MGME1, LFNG, TMEM255B, KCNN3, ZFP90, TMCO4, TOMM34, CAPN5, QSOX1, VRK1, RYR3, GAL, SOCS1, NDRG4, RANGRF, TMEM176A, CTNNB1, KLHL3, UBE4B, PPP1R15A, IRX2, OPCML, ZW10, PPP2R2B, SORCS2, ATP4B, TSC22D1, MAML3, CBFA2T2, ADAM19, EXOC3, PITPNM2, SLC5A1, HES1, ANKRD52, VAMP4, TMEM255A, MED11, DLL1, RAB20, SVIP, DLK1, ZSCAN29, CEBPD, SMOC1, ELFN1, TBC1D9, ANXA11, ZNF836, ADAM15, GYS1, ZNF672, CYB5R5, VDAC1, KCNK9, CCDC154, B3GNT5, TGFBR3, ANKRD13B, SLC7A4, LRRC3, RBFOX3, BTBD3, SOX9, SEMA6D, NKX6-1, AKAP12, RNF186, UNC5A, PRSS1, ZNF117, MUC20, TCERG1L, DLGAP5, MINDY2, VAT1, GPX3, RUNX1, MAPK8IP3, ABHD2, DAGLA, NAV3, NAPB, CYB5B, MT1E, PIF1, GRAMD2A, WNT7B, TNS1, RAB30, SLC6A3, ADAM10, C1S, PTK2B, NECTIN1, SOCS5, TAX1BP1, PELI2, MAGT1, PHF2, BCL2, MUC6, ASS1, SDSL, KIF3A, ADAMTS18, PFKFB2, TMEM170B, KCNH8, ST14, ABTB3, TLE1, SDC3, MARK4, CDH4, CEP250, ZNF462, GOLGA2, HPSE, ARHGEF9, DSCAML1, ST8SIA5, APOBEC3B, SLC7A5, GPR161, C12orf75, CD46, STC2, SULT1E1, GDI1, CAMKV, ZNF629, PTAR1, PIEZO2, DNAAF9, MAD1L1, CA9, DUSP3, CHSY1, ARF6, CORO2A, NCBP2, VCL, CDK16, CLDN3, KIAA1549L, NRN1, FGD3, PHETA1, PPP1R18, FOXP4, SLC7A14, SLC66A3, CA5A, SMARCD1, SLC25A47, TMTC2, GDAP1L1, HECW2, NRTN, TSC22D3, MT1F, FLRT2, RIMS3, TRAPPC1, SCNN1A, ZNF426, KCNT1, ABCB10, KLF15, LPP, ANO9, ZDHHC16, ATP2A3, CRYM, CEP170, TNRC18, JOSD2, METRNL, SCD5, RASAL1, NCDN, L1CAM, RUMY1, SLIT2, MT1G, LDLR, GGCT, B3GNT8, ABLIM2, CLDN5, TMEM106B, SESN3, ATP6V1G1, ZBTB4, BICRA, SHC2, FOXA2, ACADVL, MYPOP, CHGA, ST6GALNAC5, SHISA2, ETS2, RABIF, DEPTOR, CALB1, BHLHA15, SOCS4, PHLPP1, ARRDC4, KCTD12, MTUS1, CRABP2, CACNA1B, PPP2R3A, TAFA5, LCN10, OXCT1, TKT, SOWAHC, UHMK1, ZNF91, SERINC5, CXXC5, GPRC5B, RABL6, CNPY1, GNPDA1, ZNF765, LRRC27, ADCY9, ESRP1, FSTL1, RAD1, LAMC1, BLCAP, ECT2, DOCK4, TGFB2, RGS12, UBE2QL1, CCDC3, NR4A1, NTHL1, BEGAIN, INPPL1, TMED5, SH2B1, DMPK, PCSK6, RASD2, LY6H, PAM, LRRC23, NHERF2, DUSP4, PLLP, CSRNP3, HES6, RNF150, MOB3C, ADIPOR1, IGSF21, PLPP2, KDM6B, KLF11, PHKA1, KIT, LDB1, ST6GAL2, SOX1, PLK2, SIGIRR, VSTM2L, TFEB, SOX5, RNASEL, MRPS26, RFK, ODAD4, CD82, LAMP3, SYN2, LARGE2, ONECUT1, RNF44, GNPNAT1, NR2F2, THBD, ZNF578, JAG2, GPD1L, TWF1, SHOX2, DDC, TOR1AIP2, TMED10, KRT7, IDH1, ADAMTSL2, WDFY1, MKNK2, SLC26A9, SOX13, HBA2, LRIG3, TMEM38A, HNRNPF, ARSK, ITGB1, UNC5B, AMOTL2, ULK1, INHBB, TM6SF1, SCRT2, NPTXR, NXPH4, ZDHHC21, DMRTA1, ZNF17, TMEM61, C2CD2, NKAIN3, MRE11, BTBD17, TMEM51, STRA6, MAPK13, CCDC159, MACROD1, TSEN15, EYA2, NEFM, STAP2, IL13RA1, PCNX3, SARDH, ZNF616, RSPH1, H2AZ2, UBASH3B, ZNF138, CHAC1, VWA1, RGS19, PTPRJ, COL4A1, DOK7, LCN15, CAMK2B, HBQ1, TMEM132A, ZNF415, DBH, PLEKHB2, ADCY2, MTM1, PCTP, SDC2, WDR72, TPM4, CDK14, NEK7, ADCY6, NPTX1, EPDR1, PPFIA3, SKIDA1, HSD11B2, TAMALIN, PDLIM3, PRNP, C9orf78, SH3GLB1, TNK2, MAP3K10, GCK, NDRG1, PTPRD, C5orf15, MYO5B, TBC1D9B, SLC43A1, TP53INP1, ID2, BSND, MTSS1, RPL26L1, VEGFA, TRIM67, TRIM2, LSR, TIPE1, DENND5A, MPG, NUF2, ATP8B1, ZSWIM6, SEMA3C, TNIK, FAM47E, CLIP1, SNAI1, PRSS23, ZNF83, SMYD5, REEP2, CHST13, NIPA1, MEGF6, PLS1, ZNF622, TRAF3, BZW1, ZNF875, CLIP2, CAMK2N1, ADCY5, TRIB1, ZNF267, SLC35D2, DECR1, OSTF1, PCDH10, PROM1, NKD2, MIGA1, SHISA5, ADAMTS14, ABHD10, OAF, CHST14, ZNF488, BRMS1L, TMEM176B, RET, ZNF493, KRT15, MT2A, RHBDF1, ASCL1, STK40, CDK1, TSN, MAB21L4, EIF3F, TESC, GSE1, ZFYVE21, TCN2, TOMM22, RALA, IFT43, CADM2, RAB13, FAM163B, GNG12, SAT1, PTP4A3, KCNJ12, DLL3, TMEM100, SMOC2, TP53I13, TRIQK, PICK1, COL4A2, TRIM9, DSE, SH3BGRL2, PIK3R3, LONP1, PLCL2, FSCN2, DYNLT3, CEP20, LIFR, ACO2, CYBA, PTPRU, CTIF, RNF152, CCNA2, MT1X, KCNF1, AMPD3, PPIF, SLC16A7, SPTBN5, MPND, TUFT1, PIR, ERMARD, SUZ12, AMPH, GADD45G, SSR1, KCNB2, STUM, FOLR1, ARL6IP6, IGF1R, VCAN, ANTXR1, TSPEAR, SHTN1, TMPRSS3, LZTS3, NEURL1, PLPPR4, CD83, NUBP1, SLC17A6, KRT80, PDXP, ANOS1, GRIK3, ZFP36, ALB, VHL, DHH, BCL7B, FBLN7, HAUS6, PAQR5, CBFA2T3, AURKA, INHBE, BCL11A, NEURL1B, GRP, LRATD1, KCNK16, HABP2, CORO2B, MAT2B, BEST3, PTN, KIF19, HS6ST1, TUBB4B, MYO7A, CDH23, NR0B2, ADGRB1, FLI1, ADRA2A, IGFBP5, ARHGAP11A, ARC, ARHGAP42, PPP1R9B, PTMS, NOLC1, DAGLB, RAB28, ANXA6, RAB27A, TTYH2, HSPB8, KCNJ11, LHFPL6, CDHR1, CERS4, BIK, ZNF608, LINGO3, KANK2, DLL4, GANAB, MEX3D, PSMB10, ARHGAP20, SDK2, OTUD6B, FAM171A1, LRATD2, HABP4, CLPTM1L, EPN1, YOD1, EPHA8, DAZAP2, MAP3K7, MRPL13, PABPC4L, TFCP2L1, CLDN9, NIBAN1, LIMS1, ZBTB42, PDK1, KIAA0319L, CCND1, FRY, PTTG1, BRINP1, AVP, CEBPB, PHLDB2, MS4A8, ELOVL2, OTULINL, TFF3, PROX1, KDM2A, RWDD4, CALB2, RNF183, SLC25A48, ID1, RASL11A, XK, DNAJC19, RIN2
Column: mmc6.xlsx-DEG_ASCL1_3TF_shared-GeneSymbol
Caption: See also **Table S5**  Table S5. RNA-seq from NCI-H2107 cells with control siNT, siASCL1 or combined siASCL1; siNKX2-1; siPROX1 (3TF), related to Figure 4E

Genes (691): CSTF2, SLC30A1, BCL9, ARC, TMEM170B, SYN2, DOCK5, NPTXR, DBH, PLEKHB2, PIK3R3, KCNK16, PLBD2, EFTUD2, OTULINL, MAT2B, KATNAL1, GDF15, ADAMTS14, INHBE, TMEM14C, LSM7, TRIM2, STK38, CMTM7, TMEM74, SOBP, CPE, YBX1, R3HDM1, NFATC2, MAP3K7, NUMB, ST14, NEURL1B, NPTN, ABHD2, CBX2, C12orf75, OSTF1, LTAP1, ANKRD52, MAP6D1, APLP1, TESC, KCNMB4, GPR158, CLDN5, CLIP1, LSM12, HSD11B2, TMEM38A, PSRC1, HADHB, IER3IP1, SMARCA1, SNCAIP, DLL4, ARRDC4, PHLPP2, LCN15, PAM, PIP4K2A, CDKN1C, ERGIC2, MSX1, OSGIN2, CDK2, SLC7A4, PHLPP1, CABP7, ADCY6, CIMAP3, CDC42EP3, SNRNP25, TMED8, LRRC8A, LAMP2, TCF4, SHC2, MRPL13, EIF4EBP1, SHTN1, KIFC3, RNF168, SLC16A7, CMPK1, ABCC5, ERO1B, RPRD1A, CTNNB1, GNPNAT1, DENND5A, ELOVL2, ZNF616, CCDC167, AGO2, PFKFB2, MGAT5, ZNF426, DSTYK, CXCR4, VCL, PRDM8, GAN, SOX9, ZDHHC20, ADCY9, SATB1, ASB13, EXOSC6, CLIP4, ARL6IP6, CADM1, DUS1L, OTUB2, BORCS7, VAMP2, CHSY1, DNASE2, KPNA6, EXO1, GDAP1, PELI2, ENOSF1, WNT11, FOLR1, ATG14, TLCD5, CEBPD, PITPNB, GGCT, CLU, RDX, RAPGEF4, PPP2CA, POFUT1, SLIT2, KCND1, FZD9, ARFGAP3, USP46, HIGD1A, MRGBP, TRPC1, NEURL1, NTAQ1, ZNF516, CRACD, CSAG1, VDAC1, ATF4, SHD, DTX1, KIF21B, KCNB2, PRPS1, DMPK, SVIP, ZNF83, H2AZ2, NRTN, SEMA6D, PTGR3, CHUK, ANO9, SETD7, CHMP4C, SYBU, CPLANE1, PRNP, PSMB10, ST6GALNAC6, HRH3, KRT15, SMOC1, CDK14, UHRF1, UBE4B, GCK, TBC1D9, IGF1R, SEMA3C, UBASH3B, HERPUD1, SLC7A1, FKBP14, DPYSL3, RET, SERPINF1, PYGL, JPT1, EPHX1, ELP1, PODXL, LIMS1, BTBD17, RPL23, DENND6A, RGL3, RAB28, MICU1, YPEL3, KLHDC8A, FYCO1, ZNF708, UBE2QL1, KCNH5, RASAL1, RABIF, PGRMC1, CNKSR3, RWDD4, MZT1, GSN, MMP24, NUCKS1, LFNG, SOCS5, KLHL41, GNAZ, MRPL32, TTYH2, FKBP2, PROX1, PACSIN2, PCTP, PEX26, TUBB4B, INPPL1, CENPM, CORO2A, ETS2, MFSD2A, FNBP1L, CHML, GPD2, ZNF845, HPSE, CRELD2, PLAAT3, MAP3K9, HNRNPF, MAP2, AMPH, LYPD6, CEP250, HES6, ZDHHC18, LDHB, NOVA2, ATG16L1, ADCYAP1, SARDH, ICE1, KIF5B, ZNF25, NPTX1, RAB3C, REXO1, TSPAN1, ANTXR1, LMAN1, MSRB1, DNAJC19, C1QL1, FBLN7, ERI1, SP6, DST, TAMALIN, LAMC1, SECISBP2, RNF150, ZNF805, RASD2, RALA, KCNN3, OXCT1, VPS26C, RAB3B, ZNF423, SERINC5, PHETA1, GOLGA3, TSHZ1, ADAM19, SMARCD1, C3orf80, SCD5, PPIF, KDM1B, ABLIM2, CCDC3, LSR, HEPACAM2, IGFBP2, KCNH8, B4GALT1, NHERF2, ARL10, STT3B, CYB5R5, STK24, TXNRD1, NEB, ANK1, CAMK2B, FABP5, HDDC2, CDHR1, SYT7, ZNF672, TIMCC, HMGB3, RDH10, MEX3D, CD82, VAV2, CNTNAP1, RIOK3, TMEM123, TTBK1, GLRX2, ENTPD4, TSN, KIAA0040, MYCBP2, PNPLA8, JMJD1C, KCNK12, GCH1, SLC25A29, SLC16A9, ADAMTSL2, RASL11A, CLIC4, INSIG1, TMTC2, CD83, RIMS3, CACNA1A, CBLB, GK5, RAB27A, CENPU, TMEM121B, WBP1, DOLPP1, CSRNP3, TYMS, RASA2, AGO1, MRPL34, RAB26, ERLIN1, SPCS3, GREM1, C2CD2L, PDE9A, ABCB10, TMEM151B, HSPB1, SET, TP53I13, PRKCA, RBBP9, BCL7A, ZBTB4, CNN3, RGS16, ROCK1, MT1G, ZNF84, ARHGEF17, TMEM63C, HSPB8, PALM2AKAP2, MT2A, NES, POU3F2, PON2, SCNN1A, ESPN, COX5A, CMIP, EXOSC1, ASF1B, STK32C, SYNGAP1, RHOU, ZNF117, RIDA, CHAC1, KIAA1143, ACER2, VHL, TRAF3, ANAPC13, ZDHHC21, PTTG1, PACS1, SEC61G, CHGA, SNRPE, SLITRK5, CHRM4, CEBPG, CDK16, RFX5, UBXN2B, METRNL, PROM1, ADAM15, STK3, MTSS1, GPX7, TMX3, LDLR, USP37, ARK2N, ZNF608, FLI1, ZNF107, ADGRB1, MGME1, RNF44, CBFA2T2, IGSF21, SCIN, PPP1CC, BTBD3, SAPCD2, SEC11C, NIBAN1, NEFM, ABL2, CCP110, ZSWIM6, LHX9, TMEM14A, FAM20B, GPATCH11, PHKA1, PTPN1, PTPRD, CDH22, SPOPL, B3GAT3, SHOX2, SPARC, CCDC88B, SSR1, SLC25A19, CNBP, SLC25A11, DICER1, ATP2A3, KIAA1549L, STARD3NL, SMYD5, LZTS3, FAM3B, YWHAZ, KIAA0319L, TFEB, ONECUT2, MAPK13, CIAO2B, ANKRD13B, RYBP, VAMP3, PAK4, UBE2C, SERP1, SMIM24, UTS2R, KLHL2, CTNNA2, FOXK1, CBX3, RBPJ, VASH2, DEK, B3GALNT1, AUTS2, NR4A1, IGF2R, ZFHX4, ST6GAL2, DKK3, WWC3, TRIM9, SOCS4, PARD3, MAP3K2, SHISA8, MS4A8, ELN, ISLR2, VEGFA, NR0B2, TPRN, NEMP2, GRP, LRIG3, BZW1, MT1E, TCF12, DAGLB, LHFPL6, TRIQK, SAMD4B, LDB1, TBC1D9B, RBFOX2, ADM2, CD276, PTP4A3, FRMD3, YPEL1, DLL1, TBC1D13, BEST3, NAPB, ARF6, SYNM, DAZAP2, ZNF462, ST8SIA5, TPM4, RAB3A, INSM1, RIPPLY3, SPPL2B, BACE2, MFAP1, NACAD, TMED5, NUBP1, CEP19, LMAN2, CDH1, AKAP11, TWF1, SCGN, GADD45G, POM121C, SESN3, ATP6AP2, ATP8B1, RNF152, GLOD4, ACYP2, RBBP8, CEP170, SAR1A, TMED10, ZNF738, GPRC5B, B3GNT5, BCL2, DOCK4, COTL1, SMG9, NLGN1, CEBPB, JMY, MRPS26, IQGAP1, IL13RA1, EPB41L4B, TCERG1L, VCAN, ZNF488, OSBP2, AURKA, LAMP3, PAK6, LAMB1, KCNF1, PTPRO, ULK1, DYNLT3, ARHGAP21, FUT4, KCNC4, MINK1, ERO1A, TYRO3, ZKSCAN2, ID2, GPRC5C, KIF19, TMEM255A, TMEM245, STRN, ATOSB, UBP1, LMLN, FLRT2, RAB30, STX6, KDM2B, PDCD5, KCTD10, ZNF385B, SMC4, AGPAT2, SNX8, BAALC, MAP3K10, VBP1, CDC25B, DCXR, CDKN3, VEGFB, PSAT1, ARF5, RAB40C, DCUN1D4, RHOC, JUND, ASAP2, BARX1, HSD17B11, PRSS1, PLCL2, RGL1, ADGRB2, TMEM61, MEST, SOCS6, HMG20A, PDK1, LITAF, SLC7A5, TTC3, NDRG1, PPFIA2, PRADC1, KDM6B, SLCO3A1, ADCY5, SYNGR3, ZNF730, PLPPR4, ATP6V1G1, STMN3, SYT4, FAM111B, CRISPLD2, CHST11, TSPEAR, CYB5B, INHBB, AACS, UNC13B, RASD1, TFF3, KPNA4, RAB6A, SCN3A, CLDN3, SDC3, KDM2A, PLK2, MACROD1, NIPSNAP2, SRP9, GPR137B, TULP4, ASCL1, NCAM1, TMEM184A, DNAAF9, DNAJC4, CTBP2, BRMS1L, CLPTM1L, MTF1, RAD1, MYO1D, DCT, DLL3, RPN1, HS6ST1, ID1, PRR15L, CDC20, C2CD4C
Column: mmc6.xlsx-H889_H2107_shared_3TF_DEG-Gene
Caption: See also **Table S5**  Table S5. RNA-seq from NCI-H2107 cells with control siNT, siASCL1 or combined siASCL1; siNKX2-1; siPROX1 (3TF), related to Figure 4E

Genes (101): CBLN2, PTPRD, GRAMD1B, PELI2, FLOT2, MYL6, PRKCSH, LURAP1L, PIPOX, MIDN, POMGNT1, PLEKHA8, MAML3, TGOLN2, H2BC5, ZCCHC3, SHTN1, PPP1R18, ATPSCKMT, DUSP10, ADAMTS18, ECI1, GCNT2, EXTL3, ABR, KITLG, FOXP4, TRAPPC1, KDM6B, MDK, MYH9, SH3GLB1, ZNF473, ACADVL, TSC22D1, TFAP2A, ITPKB, ENC1, NALF1, CLSTN1, RPS6KA4, ADAM15, MFSD6, NFIB, NFIC, KCNMB2, NOLC1, FKBP14, CRABP2, RABL6, CDS2, ULK1, TLE5, PCNX3, RFTN1, TMEM141, LRRC23, FSCN1, NCOA3, ZFP36, CCDC159, KCNH8, PPIP5K2, CNTNAP1, IGSF3, ZNF608, NACC1, TCN2, DOCK4, STK40, ZFHX3, MAN2B1, MED29, JMJD1C, FRY, LONP1, PTPRJ, TUFT1, MKNK2, CD164, ZSWIM4, C9orf78, OSBPL5, TNRC18, CSRNP3, LDLR, SPIRE2, BCL7A, CLIP2, TBC1D10B, RAB13, CCDC102B, KLF7, PTMS, ENSA, RNF11, KDM2B, EPN1, ATP8B1, CADM2, RSPH1
Column: mmc7.xlsx-105_ASCL1_Direct_repressed-Unnamed_1; mmc7.xlsx-105_ASCL1_Direct_repressed-Unnamed_7; mmc7.xlsx-105_ASCL1_Direct_repressed-Unnamed_15
Caption: above in addition to FOXA2, ID2, PROX1, BTBD3, ROCK1, SYT4, and others (Figures 5E, **Table S6**)  Table S6. Direct transcription targets of ASCL1 and the 3TF combination ASCL1; NKX2-1; PROX1 as defined by ChIP-seq binding and differential expression in knockdown experiments, related to Figures 5C and 5D

Genes (185): LIMS1, CLDN3, TNK2, TMEM184A, GRIK3, KLF13, GOLM1, SPIN4, HES6, PRR15L, RAB26, LIFR, DLL1, ARC, RNF183, SLC67A2, NR0B2, ANKRD65, DUSP4, S1PR2, HOXA4, GAS2L3, MS4A8, NUF2, ADGRG1, TRIQK, ABLIM2, MUC1, SNCAIP, NR4A1, TGFB2, EPHX1, MTMR12, ABHD10, PPFIBP1, SVIP, KCNH6, PBK, GFI1, PI4K2B, RNF186, ACSF3, GADD45G, AHNAK, H2AZ2, GPRC5B, SOCS5, TP53INP1, ANO9, JAG2, CLDN9, CEP250, MGME1, TBL1XR1, PTP4A3, HSD11B2, UNC5B, TFEB, RAD1, UBE2J1, TTYH2, DLL3, INPPL1, SLC23A2, TMEM51, RIMS3, DLL4, BTBD17, DDRGK1, KCNN4, SCGN, HEPACAM2, TMEM132A, HS6ST1, EXOC3, DMPK, C1QTNF1, OTUD4, FAM163B, B3GNT8, CORO2A, PPP1R1B, MPG, ZDHHC21, SLC7A4, MYCL, PROX1, NDRG1, B3GNT5, SCNN1A, ASF1B, VWA5B2, WNT9A, TRIM9, NXPH4, TFF3, MFSD2A, IRAK1, KRT7, MAP6D1, RHBDF1, ADIPOR1, BLCAP, ZBTB18, PIK3R3, KCNJ11, SLC7A5, LARGE2, BCL2, VWA1, SIK1, SP6, SLC66A3, FOXA2, ID1, ETS2, ASCL1, CYBA, ACER2, IER5L, INSM1, NEURL1B, SINHCAF, LAT2, REEP3, SYT4, CRACDL, SEC11C, GRP, SOCS4, ZBTB7B, GCK, TUBB4B, PTAR1, DAGLA, NRTN, GGCT, DDC, UBE2QL1, HIPK3, KDM1B, RAB30, HPSE, CPE, SEC14L1, INHBE, LRATD2, NEB, PLEKHG5, IGFBP5, KIF19, PNPO, NAV2, CA5A, RGS16, NOL4, NHERF2, SDK2, GRAMD2A, KRT15, DBH, HES1, ID2, LZTS3, TAMALIN, SOX1, ROCK1, ABHD2, MYO7A, LFNG, STEAP3, PAM, NECTIN1, NCALD, CBFA2T2, FCGRT, GCNT1, SOX13, NTHL1, RASSF6, BTBD3, KCNB2, PITPNM2, GSE1, KRT80
Column: mmc7.xlsx-190_ASCL1_Direct_activated-Unnamed_1; mmc7.xlsx-190_ASCL1_Direct_activated-Unnamed_7; mmc7.xlsx-190_ASCL1_Direct_activated-Unnamed_15

Genes (126): BTG2, ROCK1, HEPACAM2, LIFR, BCL6, GRP, TEDC1, KRT7, GPRC5B, YWHAZ, DLX6, SYPL1, RNF183, CNKSR3, ASCL1, CCL28, KRT80, DLX5, TCF12, SOX1, TGFB2, CA5A, RAB3B, GRIK3, TAMALIN, SH3BP4, GTSE1, HSPB1, RASSF6, DDC, MAP6D1, RIPPLY3, JAG2, CKS2, TFF3, GCNT2, EXO1, SRP9, ADIPOR1, PITPNM2, PLXNA2, TRIQK, MFSD2A, RASD1, SCN3A, ELF3, PROX1, ZIC5, TCF4, VAMP2, DUSP4, GSE1, NKX2-1, SLCO3A1, CKS1B, NR4A1, MPG, CEP250, GCNT1, SEC11C, SLC7A5, CDC25B, EPHX1, UGCG, LRATD2, BKGD, ATF4, SP6, BCL2, TTC3, MYCL, CLDN3, NIPSNAP2, SNCAIP, BTBD3, SYT7, CMIP, RHBDF1, VAV2, RAB26, GADD45G, SCGN, DBH, NECAB3, JUND, PAM, BLCAP, NEURL1B, TRIM9, TMEM51, ETS2, KCNN4, SYT4, CBX3, BTBD17, RBPJ, DNASE2, SDK2, CCDC167, NEB, RABGAP1L, ID2, NFIX, HES1, LIMS1, RAD1, PRR15L, MEST, KIF19, IGFBP5, RGS16, KIFC3, FOXA2, UBE2QL1, KCNB2, INPPL1, SECISBP2, B3GNT5, CBFA2T2, MBNL3, BMF, YBX1, SMG9, INSM1, MS4A8, NXPH4
Column: mmc7.xlsx-132_3TF_shared_ChIP_3TF-KD-Unnamed_1; mmc7.xlsx-132_3TF_shared_ChIP_3TF-KD-Unnamed_7; mmc7.xlsx-132_3TF_shared_ChIP_3TF-KD-Unnamed_15

Genes (143): GGCT, IER5L, SYNGR3, CDK2AP2, TFEB, ABHD2, DLL4, PIDD1, ABHD10, SLC29A1, AACS, CLDN9, ZDHHC21, KLHL36, SLC25A10, YPEL3, SCNN1A, LZTS3, CDKN2B, RAB6A, TLE2, EXOC3, FCGRT, TMEM184A, CDKN2D, MSRB1, CENPM, MB21D2, SAPCD2, DLL3, B3GNT8, SNRPE, KDM1B, DAGLA, LRR1, TSPAN11, NTHL1, CENPU, SPPL2B, BAHCC1, ABLIM2, TMEM132A, FAM163B, PTP4A3, SH3GL2, RPL23, PIMREG, UNC5B, CORO1A, HPSE, TTYH2, VWA1, FKBP2, HS3ST6, TMEM14C, MFAP1, GRAMD2A, CHRM4, CISD2, VEGFB, ACER2, TUBB4B, NR2F6, CYBA, DDX11, ACSF3, PTAR1, ARC, DNAJC4, TMX1, CIMAP3, CORO2A, RIMS3, DMPK, INSIG1, PLCB3, INHBE, WNT9A, TPRN, PRADC1, SOCS5, TP53INP1, MED21, MGME1, PAGR1, HES6, HAT1, SOX13, SOCS4, SNX8, ANO9, CXCR4, NRTN, IQANK1, MTMR12, UBE2S, EEF2K, ID1, KIFC1, DHX57, LFNG, MMP11, RAB40C, UBE2J1, NUF2, LSM12, GTF3C2, RAB30, TRPT1, TNFRSF11A, PIK3R3, TNK2, HS6ST1, STRBP, SVIP, SLC44A2, LARGE2, TPX2, DUS1L, KCNJ11, CPE, MYO7A, MRPL34, HSD11B2, NDRG1, HMGB3, PRELID3A, DLL1, LSM7, KRT15, USP30, ADCYAP1, CASZ1, NECTIN1, NHERF2, CHMP4C, GCK, PCYT2, H2AZ2, SLC38A2, ASF1B, NR0B2, RNF186
Column: mmc7.xlsx-145_ASCL1_NKX2-1_ChIP_3TF-KD-Unnamed_1; mmc7.xlsx-145_ASCL1_NKX2-1_ChIP_3TF-KD-Unnamed_7; mmc7.xlsx-145_ASCL1_NKX2-1_ChIP_3TF-KD-Unnamed_15

Genes (162): CKAP2, BORCS7, PYCR3, APC, RHOQ, R3HDM1, IGFBP2, ARSK, KIF18A, GAD2, PDK1, NOL4L, CCNB1, ENOPH1, CTNNB1, KIF3A, CLPTM1L, ARF5, CRELD2, TFDP1, DLGAP5, SLC35B4, SEC62, NETO2, SLC26A9, LARP4, RPN1, VBP1, ARL6IP1, EXOSC1, MTX3, B3GAT3, ZNF385B, ARL14EP, PNPLA8, HNRNPF, CHML, PTPN1, HMG20A, CCNB2, PLA2G3, HMMR, APPL2, PGRMC1, DNAJC19, EPS8, CDK1, MYBL1, DEK, CCNA2, MINPP1, RAB28, PAK4, SCP2, MAGT1, CARD19, DBI, KCNMB4, UCK1, LBR, DBF4, FAR1, SLC25A24, RPRD1A, TRUB1, CHUK, NAPB, TMPRSS3, PRR11, SLC16A7, SLC16A1, VCL, ACYP2, VWA2, MICU1, ZFAT, SLC35A2, BTBD10, CENPI, NDC80, WDFY1, EIF4EBP1, NUMB, UFM1, WBP1, LTAP1, MORF4L1, PRNP, SERP1, VRK1, SLC25A30, CDC20, KLHL2, NUAK1, NUSAP1, ACSL3, APLP2, ERMARD, ACSL1, PTTG1, RCN2, SMYD3, MAPK13, RANGRF, EID1, CNBP, CDKN3, CKAP2L, SLC25A11, MTFR1, SAMD4B, PWP2, CENPE, SMNDC1, PPP1CC, ADAMTS14, NIBAN1, SET, ZXDB, POC1B, RASA3, DCXR, NEUROG2, IL6ST, TFDP2, SLC71A2, KPNA2, SACK1D, NXT2, PACSIN2, MIGA1, STK3, RTKN2, NUBP1, C5orf22, CDHR1, UXS1, LMAN2, HMGB2, OIP5, SMARCE1, TMEM38A, TMX3, CAPN5, TMCO4, RHEBL1, CD2AP, DAZAP2, GANC, TCAIM, CAPZA1, CDH1, CENPH, COTL1, DCPH1, STARD3NL, EBPL, NEMP1, VEGFA, KATNAL1, NCBP2, GEMIN2
Column: mmc7.xlsx-163_NKX2-1_ChIP_3TF-KD-Unnamed_1; mmc7.xlsx-163_NKX2-1_ChIP_3TF-KD-Unnamed_7; mmc7.xlsx-163_NKX2-1_ChIP_3TF-KD-Unnamed_15

Paper: PMC8384902 (part 2 of 5)
